Source: Rummagene, which extracts columns of genes from supplementary tables. Genes are given as human symbols even where the study used another organism, and not in the table's order.

Genes (329): SAMSN1 HIP1 SLC19A2 NEK1 B3GALNT1 TNFRSF19 ARHGAP10 FAM167A ETV1 ETV7 BBS9 MERTK JARID2 SORBS1 HEATR6 RNASE6 CCDC6 ZSCAN29 KLF16 AMT HOXA5 GPR183 LRMDA EFNA5 VNN1 SPSB1 TRMT5 TNFRSF13C PRDM15 ZFYVE16 SPRYD4 CPOX GM2A CERT1 MUC20 HMGN5 C1QB PLBD1 TMEM63C METTL2A GPR15 RNGTT COCH DMTN OBP2A BAK1 HSPA2 DNAI7 CIBAR2 BHLHE40 MAP2K6 LYRM9 CFAP96 C5orf63 ZNF605 CNNM2 FGL2 SCD MYBPC2 FAM135A CPB1 SLC60A1 PNPO CPTP WDR91 CPLANE1 MTMR9 HOXB2 LRP6 CAPN5 CERS6 KLHL14 PPIC POT1 LTK PRKAB2 SGCE SLC6A16 FCRLB MTERF1 SYNGR3 MMP24OS ARMC2 KCNMA1 CCL4L1 TRIM45 TRIM39-RPP21 PTPRJ PLCB4 VNN2 NLN PTRH1 MCAM FKBP9 USP6 LRRC26 SVOPL ZKSCAN5 ARRDC4 DHCR7 CCDC144A DHRS9 MAGEC1 LRRN3 PRKACG LTC4S SLAIN1 FBXL17 ZNF585B MLLT11 NAGLU MSANTD2 AKNA DNAJB5 HAUS3 ERRFI1 DNAL4 DNAJC5 IL5RA SBSPON PRORP ZBED11 ZNF212 ZNF497 AAMDC MUC3A GLIPR1 CKAP2L OVOL3 BRI3 ABCC4 FRAS1 CLDN14 TMSB15A MINDY2 HLA-DQA2 DNAAF1 HIVEP3 ME1 MTFP1 SELENOM USP51 PDE4DIP SLFN12 MAGOHB ANKMY2 PLPP6 TRERF1 HOXB7 ENO3 GOLM1 WDR24 SPACA6 MROH6 PPP1R17 PFN4 CHRNA5 SHROOM1 NUDT17 MAGI2 DOK5 MGST2 NRTN AGK KCTD7 SULF1 EFNA4 CTNND1 EXTL2 MYBL1 FOXRED2 SIRAL2 BORCS8-MEF2B ROR2 MOCOS PCDHGA8 MDN1 ZDHHC13 ACER2 FAM221B NDC80 NOTCH1 TDRD1 MKI67 TMEM176B P3H2 TFDP1 KIAA0825 DRC9 PHTF2 MARS2 PTGES3L-AARSD1 SHROOM4 RPS10-NUDT3 ANGPT2 SYNGR1 TBC1D2B NEK11 DRC3 GPR162 RASSF2 TRIO MYL2 CCND2 VWA5A DENND4B BUB1 RND2 CFB BIK USP31 ODAD3 CCDC51 SPON2 ZNF787 COL1A2 ZNF782 KRTDAP FKBP7 DSG2 ZC3H12C ENTPD1 CD81 EML2 GTF2H4 LRRC1 DET1 C2 PDSS1 SAXO6 CHCHD10 RHEBL1 FCHSD1 MILR1 PEX6 NBPF6 ANO8 HPSE TMEM255B AGAP3 IGLL5 MSLN ALDOC STX3 NLRP2 DMKN CAPN3 C9orf85 HCK SLCO3A1 SLC37A1 LUZP1 STXBP6 SMIM1 ERVV-1 GPR52 ASB1 TUBB6 MUC1 NICOL1 MELK PKP2 ANKRD33B HYAL2 CATSPERG ZNF181 COL11A2 TNFAIP2 PXYLP1 SNX16 KIAA1958 BRAT1 LRRC58 KMO PRR5 SLA GEMIN6 GK RHEX TMEM116 ZNF649 LEPR CPEB4 CDC14C CTSH UACA ZDHHC4 FAM169A AASS KCNMB3 TSPAN12 TPCN1 SLC9D1 RPL21 ZNF599 LRRC23 LIMA1 PTCHD4 CD4 ARL6 ELMO2 PCSK4 LSAMP RUNDC1 PLAUR ZFP36L1 PHACTR2 CFI SPP1 LAPTM5 SLC9A6 JDP2 SERPING1 OTP ABITRAM NDUFB2 HBB RBMS2 HSF2BP SLC4A7 BCAM MEF2B HIF1AN SGCB USP21 ZNRF1 PLTP GNB3 VPREB3
Column: jciinsight-7-151482-s134.xlsx-Table_S7-Unnamed_9
Caption: Supplemental tables 1-11

Genes (2363): ASXL2 EPCAM BDH1 SLC25A17 RC3H1 TMEM65 ADIPOR2 AGO3 SNX27 DIP2B LDLRAD4 MINDY3 ZNF609 DRC8 CRTC2 NCKAP1L GNB1 RMND5B CCDC71L FAHD2A PDCL3 PPP1R13L PGAP6 ZC3HC1 KICS2 DSTYK TJP2 PRUNE1 SLC7A11 SOS2 IVNS1ABP COL4A4 NOP2 VPS39 SLC25A11 MPRIP DUSP6 PFKM SAMD8 BCAS3 FAM120B GAMT ABHD10 ANXA1 WDR73 DDX47 FAM50B ATP8B1 RNF135 TUFT1 CDC37 BEND5 VIPR1 CLASP1 VIRMA KMT5A THUMPD2 CCDC126 TDRD3 RNFT1 XPC THAP11 RNF138 URB2 DOT1L RABEP2 GOLPH3L FCRLA NKIRAS2 ITGB3BP OSBPL10 NUDT14 MAGED1 EIF1AY SCAF8 DDX3Y TMEM41B FARSA SMAGP ZNF430 TPM1 ENDOD1 HOMER3 NMI DMAP1 SSBP3 SPACA3 TRAPPC2 ABHD13 MARK2 MAST4 SMARCA4 ZNF614 PPP1R21 FPGT ARHGAP25 MTM1 JMJD6 CERK METTL22 SLIT1 SLC30A1 KHDRBS2 ATP1A1 MYO19 C6orf120 RCAN1 SPIN1 SNAI3 PRPF4 ATXN3 CEACAM21 SLC75A1 CLN8 C19orf38 NFATC1 ATP6V1H TGFBR3L NCOR2 POGLUT1 ZNF804A NEK9 AGAP4 PACSIN2 TCEAL2 H4C16 VASP MAPK3 C1orf50 NEO1 RUVBL1 SNRNP48 NOAZFP PKN1 TRIM62 HEXIM2 EMSY CREB3 DTD1 WASHC1 ATN1 CACUL1 N4BP2L1 VPS13D FBRS METAP1D MYL6B SMARCAL1 PRKCE GTPBP2 ASCC2 ARFGAP2 INO80E TFB2M APPBP2 TUBGCP6 RNF185 SYMPK NOMO2 HOMER2 ZNF845 CTR9 TRIB2 POLI TGFA MESP1 NDRG3 FASTKD3 VAT1 CWF19L1 PLA2G4C ZDHHC24 THBS3 TIMM10B RNF111 DEXI C12orf43 FBXO8 RPAP3 TMEM242 PFKFB3 LRRC39 DND1 ERLIN2 HDIP1 SLC52A2 GALNT4 MAGED4 FEM1B EVL NCBP2 TRMT1L SLC12A4 TRMO NSMAF SERTAD3 FRMD6 SMS MARCKSL1 CST6 COL24A1 MYO9B LTA COQ2 MLYCD CHERP MAP4K4 RBFA FNBP1 CCSER2 RECK APBA3 TAOK1 TBCCD1 P2RY10 TP53I11 MTNAP1 LRRC24 SYNM TRIM28 GTF3C2 TLR10 ZNF547 ZNF263 JAG1 THNSL1 B3GALT6 IFNLR1 H2BC15 MDFIC CORO1A PIK3CA RAPH1 MRPS27 PIAS3 KRABD4 KEAP1 IKZF1 MTFR1L KIF9 PCGF3 KCNJ3 APOBEC3F DGCR2 PAGR1 SPDL1 MARF1 GRK5 AFMID TSLIG3C PACS2 UGGT1 TP53 PHETA2 DLST GOLIM4 S100PBP FMC1-LUC7L2 ZNF12 ZRANB1 PLEKHO1 MCU PSTK FAM151B CEP170B CASP8 PARP3 PCCA NUP50 TAF6L PPP1R3E ANKZF1 TAF3 RAB42 WWOX RELN SYPL1 NBPF1 ZNF675 TGIF2 CCR6 EPB41L2 PRKACA LIME1 AKAP7 CGRRF1 MTMR6 SH2B2 FBXO3 CRKL ACADSB CRLF3 FKBP1A FTO HSD17B4 JOSD2 ME2 LIMD1 LDAH AGAP2 PARD3 SCFD2 FAM228B ALAD LDHD STRN4 SPDYE2B IQSEC1 PABPC4 WDR7 PDE4A TRAPPC11 PCBP3 KDM3B ZNF444 NFKBIL1 PARVB NFKBIB PYGO2 ANK3 FIGNL1 SFR1 RNF148 SAYSD1 CTSF DDX20 FOCAD PMAIP1 C5orf22 RTKN USP39 TRAPPC8 DENND11 TMEM135 SMYD2 COA8 SREBF2 RNF220 FARP2 TRIM68 ASB13 SULT1A1 CAMSAP2 SLC35A3 PIK3R2 H3C4 CCSAP GTF2IRD2B WDR3 SETD9 PRICKLE1 TOR1AIP1 DDX55 SERGEF RAB40B TRMT1 PDCD2L VPREB3 MTA3 GPD1L SEC24C MAP3K7 RBM15B BCAR3 POGK KLHL6 XPR1 PATJ FAM193A TSC22D4 RAP1GDS1 SORBS2 CDC14A ZNF335 EVI5 CDC25B DNAJC16 STX4 GEM CENPH IMPACT ERAL1 CCL3 AGO1 AP1B1 NDE1 GMDS ARHGAP42 SLC25A20 ACSS1 NT5DC2 CLCN7 TAX1BP3 PFKFB2 SKIC2 MRS2 PLEKHM1 ANGPTL1 MOSPD3 SMOC1 CTNNB1 ATP11C MTUS1 POLR3D TANGO2 SETD6 S100A2 ABLIM1 IRF2BPL GUCD1 CNOT10 PALS1 NFRKB RNASE4 GORASP2 CEP170 VPS16 GTF2H2C_2 MLLT10 ARF5 ZNF37A CASD1 URGCP-MRPS24 LCORL DCAKD PPFIA1 TULP3 ZDHHC14 NIN ATP11A KAT7 DERL3 GALK2 METTL25 ISL2 ZNF76 MAP4K1 RCC1L PRKG1 KLHL5 SBF1 EPN2 AKT1 LYRM4 SRSF10 ZZEF1 ANKAR PIK3AP1 SFSWAP IPO5 CRCP RAB33B ZBTB7B TLE1 ZNF281 NCOA3 NDRG1 MBNL3 WDR20 RBM38 ZBTB49 CASP8AP2 CCNY PLRG1 TASP1 ZNF561 SMIM7 CDPF1 PRMT1 ZNF860 RFT1 HGSNAT LYSMD2 SLC25A14 RBM47 CHRAC1 AFF2 TMEM38A TK2 ALG1 TBL3 DPP9 MICALL1 RHBDF2 HOMER1 DNMBP TFB1M STARD4 EPG5 SRM ITIH5 TRIM61 ZNF254 TEX9 MAB21L1 CSTF1 ACTR1B KCNK15 PEX1 TIAM1 GNL1 CKAP2 AMPH DNAJC9 SRF MIX23 OPA3 TENT5C THAP3 ITPKB NOP9 NUBP2 FEM1C LAPTM5 USP19 NECAB3 VARS1 RABGGTA SLC16A3 ZNF251 NAA16 ESRRG CTSW RAVER2 SUMF1 TRAPPC13 ZNF160 PCMTD2 ZNF362 WIPF2 ABCA6 RRAGB TOE1 ZFYVE21 KCNS3 PAQR3 TRMT13 USB1 MTG2 ZNF529 GNAL CCND1 GTF2H2 UBQLN4 MCM3AP PXK RAPGEF3 PLPP1 TEX2 ZSCAN26 RCOR3 AEBP2 PHLDA2 ERCC4 PMM1 EGLN1 LEPROTL1 TBP CDC16 CBY1 ARHGAP17 ATXN7L3 BRWD3 PRKAR2A UBAC2 TANC2 NAMPT CCDC149 UQCC6 GNS MON1A ALAS1 ABCB9 CD99 TRIQK ZNF701 EHD3 TNFSF8 ZNF587 KANSL2 ZNF567 UHMK1 FLVCR1 THAP4 HRK TTC31 POLR2M TRIM38 HAUS8 GLS2 SART3 SLC44A2 DNAJB4 TESK1 CSDE1 GPAT4 DCUN1D4 TCTA BAP1 RASAL3 NARF PHKA2 YDJC SCYL2 KCNQ5 LAPTM4B KIZ UGT8 DOCK9 NDNF HINFP SSH1 TCF4 GTF2E1 TKT VPS35L ELOA DROSHA PRKAG1 ZFY PAG1 RGS10 WDR77 ZNF142 RFFL LIMD2 ANO6 SIK2 RMDN2 OXR1 PLA2G4A ZKSCAN1 MTF2 MDM2 ACAA1 ABCB6 SARNP MOAP1 MIOS REPIN1 TACO1 WNT10B IREB2 TDP1 CYB5R2 LRFN3 ITGB8 TAF1A KIAA2013 WNT1 DENND2D YARS2 ERN1 RAD52 PEF1 LATS1 HIVEP1 MSL2 KPNA1 WAPL KCTD1 TMTC4 POLR3C SPECC1L ESRP2 SNAPC2 MED23 H6PD PTPRG IFI44 CDC42SE1 TNFRSF13C NFYB ZNF805 RGS13 INAFM1 ARX NIPSNAP1 ZNF772 NEK6 USP6NL POLR1G RPUSD1 PHACTR3 ERCC5 EXOG ST3GAL6 UTY MED28 RBM43 IFTAP SPRED2 FBXO46 CDC42EP3 GTF3C3 ARHGEF12 SPG7 U2AF2 ELL AUNIP OSBP VDR TCAF1 TSLIG3B JUNB TTC9 OAF NUP85 RTN2 PARPBP GID8 PGAP2 IGSF8 PARD6A SZT2 TBC1D22A IFT43 MTIF3 USP25 XPO5 CDIP1 MARVELD1 AKIP1 DYNC1I2 HPS4 SUGP1 TTC28 WDR59 PAPOLG RNF207 ARMCX5 SYVN1 ZSCAN32 NMT1 RRM2B CEP78 MAU2 DCAF5 CTHRC1 SLX1A CNEP1R1 OSGEPL1 ZNF789 MACIR ZBTB44 RPS6KA5 ANAPC5 C1orf159 C17orf58 METTL14 USP24 RPUSD2 VPS33A PCNX4 PCNT KIFAP3 COQ6 GRIP1 TMEM250 BCAT2 BCAN ELP1 TSLIG2 ANO10 B3GNT9 ABHD2 PYCR3 TRIM52 ELP4 ZBTB40 PHLPP2 PLAA C16orf54 STARD3NL FGD4 SLAMF1 UBE2D4 LRRC14 ACAD11 NR3C2 MAP7 USF3 PRRC1 ZNF595 PRR14 DDX39A CYB5R3 ZDHHC7 VPS53 PTPN9 RHPN2 SPTBN1 CAD USPL1 RCE1 RHOT1 PTCD2 TRAPPC3 GNL3L SV2C BTBD7 WDFY1 TTLL5 OGG1 DCTPP1 STRADB INTS11 P2RY6 ATF7IP2 CAPN1 GORAB FANCF PDK3 PARD6B MXI1 TAMM41 GBE1 BLOC1S4 DYNC1LI1 NPLOC4 LANCL1 THOC1 TBL1X BORCS5 DCP1A KTI12 RWDD3 UBE2V1 CHAMP1 EPHA4 ZHX1 PTPN12 LDB1 ZDBF2 POP1 SMURF2 MAB21L3 ASAP1 NUP133 PACC1 SIN3B KIF3A CCDC122 BRD10 TTPAL SHKBP1 ENDOG DHODH SYNJ1 LRRC8D SCYL3 MAGEF1 GALK1 KIAA0040 OXSR1 PLSCR3 ZNF83 RPS4Y1 TLE5 PRELID2 IL15RA ZNF138 DNAJC17 NHLRC2 COQ3 SCRN2 SLC25A13 MFAP3L SLC22A17 HTRA2 KDM5D PYROXD2 REXO1 ARHGEF2 CSTF3 AAAS RSPRY1 SNX17 AP4E1 NTAQ1 TBC1D30 TMEM25 MLLT3 POLR2G PPME1 ANKRD50 POMC PLEK FKBP15 WDR48 MIMS1 PFAS RCBTB1 CHUK B9D2 PRDM10 ZNF776 CNFN PIP5K1B IFIH1 PPM1M MGAT4A STAMBPL1 CDAN1 MRPL10 ERCC8 ZNF195 SASH3 CRNKL1 DICER1 ING1 CHIC1 SNX10 UXS1 NIPAL2 PGAP3 CA8 HCST MOB3A ZDHHC18 AP2A1 WHRN PPP2R3C SYDE2 SEC61A2 PTPRK FBXL20 LEMD3 SLC35G2 ZFX KHNYN TRAF6 PEX2 ZNF600 PGBD2 TAB2 TLR1 KHK CCAR2 RBM14-RBM4 DAZAP1 TFIP11 TTLL12 TTC5 MFSD2A GALNT2 APPL2 ADAM17 ZGRF1 NLGN4X ANKRD46 SWT1 FAHD1 CEP95 NPIPB15 PARP16 KCTD9 SMG7 GLI3 USH2A SLC2A12 ISOC2 NCLN PRPSAP1 CANT1 CENPU TTC33 PTPRC FAR2 SLMAP NPEPL1 ACSL5 RETREG2 CYTH4 OTUD5 RALB DPY19L3 CARF HCFC2 KBTBD6 TP53BP2 KDM2B FH ZNF765 PEX13 LRCH1 STRN3 TOX HERPUD2 EVI5L RDH13 C1orf198 ZNF550 GAREM1 FCHSD2 ZNF630 TMEM18 GNB5 MGAT4C UCKL1 MAP3K5 ROCK2 GLUL RFC4 NUDT8 CIZ1 TNRC6C AMIGO3 NABP1 MED12 ATP6V1B2 LYST SRSF4 PLAGL2 MACROD1 DHX32 GBF1 TOB2 ALKBH4 MYO6 PIGB BBC3 ZBED6 SLC37A3 ZNF592 SLC67A1 ARAP1 MIMS2 ZFAND4 NPIPA8 CDK2AP1 TRIM8 DCBLD2 NAPG KDM5B SGPL1 ZNF32 KIAA1217 SP4 METTL8 SLC39A1 IER5 CD86 ITPKC RPS6KB1 ZFC3H1 ZNF211 STIM1 ARFRP1 TECTA DUSP2 SIRPB1 MTRF1 RIOK3 ZNF490 SNX11 OTUD7A TMEM52 PYCR1 FHIP2B RAF1 GRK2 SPATS2L KANSL1 USP32 H2BC21 ZNF555 MED26 PYGL CHEK2 MCRS1 ZW10 RAB11FIP4 EPB41 LYPD6B SPRYD7 IFT52 ASL FGF2 ADNP2 SLC8A1 TST MYL2 ALG12 CHMP4C SNAPC1 SHOC2 MMS22L INPP4A CSNK1E CHPF2 MORC2 CCNK SH3BGRL2 B4GALT2 LY86 PI4K2B ACYP1 PPP1R13B FAM222B GBA3 RPH3A CHTF8 VCPKMT E2F4 ARHGEF3 HSF4 C21orf91 PLSCR1 RORA DDX59 SIRT5 TBC1D7 YEATS2 GPATCH1 ETV2 TNFRSF13B KDM1B RBSN GCHFR DCBLD1 NOXA1 GPD2 CDKN2AIP AQP3 PRKX HEMK1 GATB PRR15 TTBK2 DENND6B NSL1 DTX2 DYNLT2B STRADA KCMF1 STXBP5 IPPK NCKIPSD DYRK3 FIG4 MMP11 TENT4B C19orf25 ZNF419 MCM3 CEP152 RMC1 ABCG2 CCP110 CPEB2 SEC24D RPP14 KBTBD8 CTDSPL2 RRAS2 UBXN11 MKX TXLNB TIMP2 PHLDA1 NOL6 MFAP1 EXOC2 TXNRD1 BTBD1 HSPBAP1 NRBP1 HUS1 CGAS DCTN1 SP1 SUOX PKD2 SLC25A32 CYBRD1 EDRF1 CAT HEBP1 WDSUB1 CAPRIN2 KIF27 RNF168 ABCD2 CDK5RAP2 VAV3 SYS1 C6orf47 PTCH2 LIPT2 TMED7-TICAM2 LYPLA2 VGLL4 MAN1A1 VMAC UBE3C OPN3 RAB4B GSE1 PLA2G15 SLC15A2 EYA3 SMARCD2 RETSAT NPAT SLC35E3 UBE2O CEP89 CCNB2 EPS15 BCKDHA ACD MRGBP BTN3A3 ETFDH ANKLE2 PHF11 RUSF1 SF3B3 PABIR2 LTBP3 B3GNT2 WASHC2C PLA2G10 CSNK1G2 CCDC39 GMPS BMP4 ZHX3 AGL ENO2 ST3GAL1 ALKBH6 SLC10A3 BMP6 IPO13 TCTN1 XPOT PCIF1 EIF2D STARD13 AACS FBXO21 CLK2 SH3BP2 WRNIP1 ZNF200 CORO1B PGAM5 NUFIP1 ARHGAP19 PUSL1 TATDN2 TATDN1 DBT EHBP1L1 RASGRP3 ABCF3 PTPRA ZCCHC24 NUAK2 UBA2 NUDCD3 UTP25 TBC1D15 TOPBP1 TAF5 DAXX ZNF354A SLC37A4 ARMC9 KLHL9 CDKL5 TMEM68 FAM220A GLIS3 SPICE1 DIAPH2 MISO1 MFSD12 ZNF689 COX10 AKAP10 RAB36 ZNF761 ERO1A ANKRD40 OBI1 GRIA3 DNMT1 BMPR2 ATP2C1 KCNA5 CBFA2T2 SHC1 TGFBR2 TUBA1A GAS2 BCL2A1 RPRD1A LRP1 ZFP3 ABHD12 ARL15 CCDC22 ADAP2 ZDHHC8 POLR1A SLC17A5 WDR75 C11orf68 LAMP3 MAN1B1 KPNA4 C19orf73 FAHD2B HERC4 PPM1N CYLD FLT3LG ZNF25 ADNP PFKL NFAT5 C10orf88 KBTBD4 FCGR2A RAB3IP NRG3 CTPS1 ATAT1 GNG11 MAP2K1 CPNE8 TENT5A KBTBD7 TUT4 GMNN LEMD2 SETBP1 FERMT3 CELF2 C4orf46 NUCB2 SCIN NIPA1 SLC2A8 PSME3IP1 CDK2AP2 CLK3 GNPNAT1 RASAL2 GFI1 ARSG PRPS1 SPPL3 NONO NUCKS1 DECR2 ZNF780B TMEM175 TIA1 MBNL2 POLL GTPBP10 RALY TRABD CDK16 PEX26 RTL8B PRIM1 PRKCA ANKRD52 KATNA1 ANAPC7 SLC10A7 SMARCC1 PMM2 YBX3 ZNF530 GHDC SLC23A2 C2CD4D ANKRD13A HSPE1-MOB4 CBLL1 BAZ1A EMG1 UBXN2A SMPD2 ERCC3 ANKEF1 CRB3 BTLA TEX10 ATF1 C2orf69 RAB3B LAMA5 ZNF33B ZBTB7A TJAP1 DENND1B SLC45A4 MYO5A ZNF184 KDM6B DENND3 SMG9 MSH3 ZNF467 KLHL36 ACAP3 SETD3 NAA50 BCDIN3D ARNT JRK CREB1 TBC1D10C CHST7 KDM7A PRPF3 BNC2 NIPAL4 SH3PXD2A RPE ZNHIT6 KLHDC1 SPN UBFD1 RABL6 KIF1C PDLIM3 MEPCE RNF44 VPS41 IPO8 ADD3 TMEM131 NUBP1 PLPP3 DCPH1 BBS10 NR2C1 SGTA EPC2 C18orf21 CGREF1 HSP90B1 NFIC DAPK1 FBXO33 DCAF6 OSBPL9 TRIM5 GCH1 GOLGA8A CDK12 DDX50 NCOA1 SLC22A5 THAP1 ABCD3 RBM12B LCOR PPID NECAP1 HNRNPA0 GAR1 SFT2D3 IFT46 INTS14 TERF2 MTMR2 POLH ZPR1 RHOG PHF20 SLAMF6 WDR55 NUFIP2 MAPK6 PTPN4 SLC20A2 RXRB ADCY7 BORCS6 MON1B SPMIP6 CNOT9 FBP1 RIC8A CFAP97 CSK EYS BFSP2 TARBP2 PRR14L FLYWCH2 LMAN1 AHCY CCDC82 C2CD3 CISH FMNL1 ZNF862 GPRC5C ADAM9 TMEM145 TYSND1 GALNT12 FTCDNL1 AKAP1 TMEM150A ALG6 TMEM120B P4HTM GSS WBP1L MVP TCF12 MIIP ACBD5 SH2D4A RPS6KA3 WNT4 WDR45B SHISAL2A SF3A2 CDK13 MEX3C ACVR1C RIMS1 COG3 INPPL1 UBE2Q1 JRKL FBXO34 R3HCC1 ARMC1 UBE2Q2 BMP8B GCAT RAD9A HOPX DIDO1 ZNF134 SLAMF7 TOM1L2 APH1A NEIL2 TMBIM1 LETM1 PHF10 SHLD2 USP42 FAM20C MAST3 CDK11B KANSL1L NFS1 SAAL1 UIMC1 CBY2 SMNDC1 ARMC8 DCAF12 SEC23A SRRD TMSB4X MYBL1 INTS15 CIPC PRMT9 NAT9 DR1 DPH2 GNAQ PIGL TFPI UQCC4 USP12 NUP58 PELI3 FAM193B VPS45 TMSB15B TMEM170B SIK3 SPI1 RAB3GAP2 PTPN7 SLC25A12 POGZ C10orf143 TET1 KCTD13 DPY19L4 CD79A SNX4 CEACAM1 SOCS5 FANCL MS4A1 AGPAT2 TSPAN7 ADGRL2 PHF21A MIEF1 ZNF397 SRGAP2 TRMU ZNF512B RBM12 CEP192 SPAG9 SLC25A24 PDZD8 ARMC6 AKAP12 ETV3 NOC4L PIGO TRIM24 FRS2 ZNF627 GTPBP8 RAB22A TMEM143 POGLUT3 DHX15 CHMP7 NOC3L MLH3 CD69 AGBL5 ZNF711 CCNQ ATG7 NDUFAF6 CEP44 ARHGAP35 ANXA4 AVL9 UFM1 DBP SNX20 GTF2H2C PRPF6 TFRC QSER1 LRRFIP1 FLAD1 CNTN1 FLNB UVRAG STIM2 DOCK7 ATG16L2 RASD1 DESI2 NOA1 MAFG LNPK ARHGAP6 HACD2 PHYKPL RFX3 PGM2 TNNC2 TASOR ZMYND19 BMAL1 AK9 PLEKHF2 DYRK2 ZXDB SNTA1 HS1BP3 TNIP2 NPIPA5 SLC26A2 CTSL UPP1 IFT172 SLC41A2 COMMD9 TRIOBP LPGAT1 ITFG2 TTC17 FAM20B GTPBP6 CAMTA2 MYO5B SOS1 FBXO11 GAB3 NDEL1 PHF2 EAF1 ZNF574 SCUBE1 R3HDM4 HAUS6 DDAH1 GALNT3 AKT3 GLYR1 PIP4K2B DHX8 DNAJC13 LDOC1 OSBPL2 OTUD4 C2CD5 BTBD10 PRKCD ZNF250 ADHFE1 TSPYL5 ADARB1 TSGA10 MXRA7 USP45 KLHL24 VPS54 FEM1A PHACTR1 MAP2K4 ACTR8 TMEM43 THEM6 NOC2L L3MBTL2 MAPK1 TRAP1 RABL3 TMEM79 USP9X CTTN PPM1D PTGES3 PLEKHA7 LAT2 GSTA4 TSHR FBXL3 SMURF1 DRG2 VPS26C NCAM1 SLC38A6 KIFBP FGD2 DGKE TDRKH LIN7B RAC2 C16orf46 MLLT1 PIP4K2A STK25 SLC25A23 OSGEP P2RX5 TP53I13 CDC42SE2 PJA1 RAD18 DENND5B ZNF532 TMEM182 VPS52 INO80D ZNF844 FCRL3 CCDC134 BTBD9 SLC46A1 SELENOO ZNF280D FSD2 RPP25 PPP3R1 TGIF1 PLIN3 ZBTB2 MYH9 ACTR3B SRRT TTI1 LIAS WDR74 SMPD3 PHKA1 NDUFAF7 LTBP1 RABL2A PPP1CC DNASE1L1 FHL1 LRRFIP2 ACY1 MAPK7 CD4 EFHD2 ZBTB48 VAPB POMGNT2 TMEFF2 TSPO DCTN5 CNN3 RIC8B GNL2 TMEM64 PSME3 ASPSCR1 CTNNBL1 CRTAP ALKBH1 KAT5 GET4 TRIM21 P3H3 NUP93 ZYG11B FBXW8 FXR2 PPP6R1 KCNN4 MTFR1 MTX3 MYO1E MCM7 ADTRP PPP2R5A CD1D USP9Y LENG8 PIP4K2C MROH8 SLC8B1 NPIPA1 MAPRE3 TUSC1 TARS2 ATL3 NCKAP1 IL12A PPIL4 NUP98 CEP295NL MOXD1 KLHL11 SATB1 EVA1B SMAD3 CLEC2D ZNF417 HPS5 FBXO48 NADK ITSN2 ARHGAP23 FAM199X AGAP5 RSPH3 METRN SIRPD DUSP16 CCNYL1 TCP11L1 CDC42BPB BMI1 GPRC5D RAB11FIP2 TOX4 PHC3 NUP43 VTI1A PRRC2A GRHL1 ZNF416 ITSN1 UBE2T NUDT3 PLEKHA1 TBCK NELFA CD200 ITPK1 COLGALT1 GARRE1 CDIPT USP5 GPBP1L1 PM20D1 KLF5 ETNK1 PAXX AMZ2 TESC PEX14 ATP6V0A2 ZNF721 HNRNPL RABL2B ELP2 SENP1 PDCD11 PPP4R3A FAM76B C1orf174 USP47 KRT18 TFAM HNRNPLL DLGAP4 PXMP2 ATXN7 MTERF3 NT5C INTS7 CHCHD6 ZBTB33 LILRB1 KDM4C USP1 OCEL1 MRM2 CMTR1 CCDC93 PDE7A TMEM117 GAA LHFPL1 LGALSL LIN54 ICA1 RNF166 WDR44 STN1 ACACA TMEM183A ATL2 ASH1L TMEM41A SP2 RMND5A SUSD3 SNX25 ZNF189 P2RY8 CBL QRSL1 DNMT3A ANGEL2 ZNF484 ESF1 NFKBIZ ST14 PLBD2 EAF2 RNF41 ZFP64 WDR64 FAS DEPDC5 SPG11 MSTO1 CD151 GAPDHS TEFM KDSR NAT1 FAM13B CHORDC1 GTF3C5 HMGA1 ADPRS CREB5 P4HA1 LSG1 SNX9 LYL1 POU2F1 SAP30L TOGARAM1 LMBRD2 WWP1 FADD ZNF329 NFKBIE MRPL15 KRTCAP2 PTGS2 ZBED3 IGLL5 C1orf21 SH3YL1 GMPR CERS2 ZBTB41 EXOC5 DLAT CCDC117 MAGED4B VAMP7 MORC3 TP53RK CEP135 FUBP1 GCNA PPP1R18 ALCAM UBL4A SLC3A2 NBEAL1 ARFGEF1 GSAP GXYLT1 ATF6B TBC1D10B GPR75-ASB3 TLR6 NCAPD3 CD48 SAXO4 RSAD1 DHX9 PDCL SMC1A FBXW2 ITGAL TARDBP RNF113A CBFB CEP76 ZNF691 PKP4 EIF2AK2 NSDHL HDHD2 ZNF654 MAPRE2 MYEOV EPS8L2 RUNX3 NOB1 HEATR5B RND3 RNF214 IDUA SNRPA DNAJC6 CFAP44 RCBTB2 CHML ALDH7A1 COMMD3-BMI1 NEK3 MDK MRI1 TIMELESS EEF2K SLC39A10 COPS7B SPEF2 L3HYPDH DMAC2 PRKRIP1 ZSCAN16 CDK6 ATMIN OSBPL1A MPHOSPH6 CDKN2D QSOX1 CNST HYCC1 RYK ZFAT TBC1D10A CD300A CYFIP1 MT1E PRIMPOL TUBGCP3 CTSZ MALT1 DOCK10 DPYD WNT10A ZSCAN18 SIRT7 FBXO38 SIGIRR MCOLN1 ABTB1 NPIPA3 CSGALNACT1 PPP1R14A CCDC110 CSF2RB MAPK13 HLA-DQA1 SETD7 NCF2 TAF15 NHLRC3 ALG10 PIGA KIF16B RNF115 STX17 ZSWIM6 KLHDC3 DHX40 SOCS4 SORBS3 SIRT2 LRRC47 DHX30 CMAS RNF6 LY75-CD302 LIPT1 NUP88 WDFY2 PPP1R3D TMEM184C RILPL2 RDH11 MAP3K10 KIAA0753 MOB3C TMEM54 ADISSP BRD1 DNAJA3 CFDP1 SENP2 DOP1A COMMD2 STIMATE MMAB NEIL1 RPA1 PXN MYPOP UBE4A SCMH1 MAN1C1 ZNF672 TNFAIP1 FANCM ZNF7 GK5 ARHGAP45 SLC25A44 EXOSC10 ACCS NISCH ATF7 CMTR2 PPP2R1B SETD1A ZNF608 NFE2L3 PLEC ATP8B2 ZFPM1 ATG4A RANBP3 TRIP6 PRPF38B KPNA3 THEM5 ZNF564 YY1AP1 DCPS NFATC2 PITRM1 ORC3 SLC71A2 MPHOSPH9 WASF2 HACL1 TMED1 ZNF140 ANKRD26 TTC27 DNTTIP2 CCNE1 NADSYN1 PPTC7 VAV1 ELAC1 DTD2 PEX16 BLOC1S3 CEP250 RANBP6 ATG16L1 ZNF277 C8orf88 SMAD2 WDR82 KLC4 MBTPS2 PHLDB2 LRRK2 STK35 PIK3IP1 PABPN1 NBPF11 ZFP62 COG6 NFKB2 SPSB3 RFX1 PHAF1 TULP4 ANKRD54 C2CD2 RNF180 DCAF17 TLCD1 BANK1 TLR9 MED1 EXOC3 DGCR8 DDX43 ZNF786 ALKBH8 DHRS13 ABHD14B SHPRH WDR89 SNAPC3 FBXO42 MGAT4B RRP8 PTPN11 BLOC1S5 UBR2 FICD GATC TXNRD2 CLMB TECPR1 RPAP2 BCR NBEA DGLUCY CCDC137 SH2B3 RGS19 ARFGEF2 SIT1 GALNT7 NINJ2 TMEM87B PLOD3 KIAA0513 ZNF398 SRR MFN1 OCLN C12orf76 CHMP6 DOCK2 ITGB7 ADAM22 PIAS4 SMAD1 TRABD2A NTHL1 BCORL1 SLC25A40 EXT2 ATG2B ZNF658 NVL STK33 NUBPL ZNF671 MYC DNAJC12 RNASEH1 ANGEL1 LIG1 PIERCE1 GON7 PTPN23 SPATA2 RGPD1 STS DHCR24 PEPD ZNF623 MYD88 PICK1 CDK8 DPP8 CBX7 GATAD2B SARDH CERS5 TET2 RBAK BCL2L13 UBA6 PEDS1 CARMIL1 METAP1 BIN2 ZZZ3 SREK1IP1 TBC1D17 PAPSS2 TMEM243 DCAF1 RGPD3 FBXW4 ZC3H12C CALR RAD1 LRPPRC EPB41L1 ADSS2 GFM2 MEIS2 DPEP1 C2orf81 MACC1 TRIM13 ZNF274 RAB34 RBM4B SLC39A14 HDAC1 MAPKAPK3 HNRNPUL2 PTMS ZNF136 FABP5 CENPB MCPH1 HMGCL GPATCH2 BTN2A1 ADRB2 HVCN1 FAM89A TMX3 SHQ1 SLC30A5 GDF9
Column: jciinsight-7-151482-s134.xlsx-Table_S7-Unnamed_19
Caption: Supplemental tables 1-11

Paper: PMC9714781 (part 3 of 3)
